Paper: PMC11755826
Gene lists read by software from the paper's tables and supplementary files (Rummagene). Names were converted to human gene symbols, whatever the organism studied; row order is not kept.

Column: 12872_2025_4475_MOESM1_ESM.docx-0-Exposure
Genes (5): DNMT3A, TP53, ASXL1, JAK2, TET2
